Paper: PMC9769516
Gene lists read by software from the paper's tables and supplementary files (Rummagene). Names were converted to human gene symbols, whatever the organism studied; row order is not kept.

Column: msphere.00423-22-s0002.docx-0-Gene_Names
Genes (116): ACOT7 AGO2 ANLN AP3S1 AQR ARL8B ATP5MF ATP5MK BANF1 BCKDHB BCS1L BID BUD31 CARM1 CHRAC1 CLPTM1L CPNE8 CSTF2T CTSB CUX1 CYP51A1 DAB2 DAD1 DARS2 DCPS DCXR DDOST DHRS7B DHX38 DIDO1 DLAT DNAJC10 ECHDC1 EEF1E1 EIF2AK2 EPS15L1 ERBIN FABP3 FANCD2 FASTKD5 FYN GAA GLA GLDC GNAS GOSR1 GRIPAP1 GTF3C3 GTF3C4 ILKAP INA INTS12 ITGB5 ITPR2 ITPR3 KIF4A L2HGDH LACTB LSM2 MAGOHB MAP4 MET MINPP1 MRPL13 MRPL39 MRPL50 MRPL53 MRPS25 MRPS28 MRPS35 NCOA5 NDUFAF7 NDUFB5 NDUFB6 NDUFS8 NPC2 NQO2 NRDC NUP85 NVL OSR1 PAIP1 PDCD4 PDCL3 PDE12 PGM3 PI4K2A PIGK PITPNB PKP2 POLRMT POTEJ PPIL4 PSMG2 PUS1 QPCTL RAB13 RAB5A RANBP10 RING1 RPA3 RPL26L1 SMS SNRPE SNRPG SPART SSR1 SSR4 SUMF2 TATDN1 TMEM214 TUBGCP2 UBR5 UBXN7 UTRN ZC3H15

Column: msphere.00423-22-s0003.docx-0-Gene_Names
Genes (82): ABCB1 ADAR AFG3L2 AKAP8 ANKHD1 BCAM BIN3 BPNT1 BRD4 BROX CACTIN CDK12 CELF1 CEP170 CLPP COA7 CRMP1 CTR9 DDX41 DDX54 DHODH DYNLRB2 EED EIF1B EIF2D EXOSC10 FAH FAM91A1 GCLC GDAP1 GEMIN2 GHITM GK HARS2 HBS1L HDGFL2 HMGA1 IDI1 IL18 INTS1 ITGA3 ITPRID2 KIF23 KMT2A LAS1L MAP2K3 MEPCE NDUFA2 NMD3 NPR1 PCBP2 PCM1 PITPNA PODXL POLR1B POLR3A PRKACA PSMF1 PTPA RBM15B RGPD3 RHEB RNF20 RRP1 SAP30BP SDAD1 SHTN1 SRPK1 SYMPK TBC1D15 TEX264 TLN2 TM9SF4 TSLIG3A UBL4A URI1 UTP23 UTP3 VEZF1 WDR74 WTAP ZC3H13
